Source: Rummagene, which extracts columns of genes from supplementary tables. Genes are given as human symbols even where the study used another organism, and not in the table's order.

Genes (83): ADAMTS20, APLN, ARHGDIB, ASB2, C1QL1, CERS1, CTAGE6, DCLK3, DENND2A, DGKQ, DMRT2, DMRT3, DPY19L2, EFHC2, ELOVL2, EPHA7, F10, FAM131B, FBN3, FNDC4, FOSL1, GALNT17, GBP5, GCA, GGT1, GLI2, GNG4, HOXC4, IRF4, ITGA7, ITPRIPL1, KCNE3, KIF18B, KIF24, KLHL4, LCT, LRRC27, MAGED4, MAGED4B, MAOB, MCM10, MLLT11, MSI1, NAPB, NMUR1, NRG3, NRROS, OTUB2, PAQR8, PARPBP, PDIA2, PGAP3, PLEKHO1, PLXNA3, PODNL1, PPM1E, PYGO1, RAI2, RNF182, RTN1, SEC14L2, SERPINI1, SIX4, SLC10A4, SLC10A6, SLC24A3, SLC25A40, SLC26A9, SPSB4, ST8SIA2, STMND1, SV2A, TAL1, TCEANC, TDRD12, THRSP, TM4SF1, TMEFF1, TMSB15A, TMT1B, TP53AIP1, TRO, ZG16B
Column: mmc3.xlsx-Sheet1-Supplemental_Table_2_Submodule_Genes_-_Related_to_Figure_4
Caption: informative by WGCNA can be found in Table S1 related to Figure 4. In **Table S2**  Table S2. Submodule genes, related to Figure 4

Paper: PMC9813793
